Paper: PMC13519795
Gene lists read by software from the paper's tables and supplementary files (Rummagene). Names were converted to human gene symbols, whatever the organism studied; row order is not kept.

Column: v1.xml-TABLE_2-Ensembl_ID
Genes (14): ADAMTS13, F2, F5, HRG, KLKB1, KNG1, PF4, PIGA, PLG, PROC, PROS1, SERPINC1, SERPIND1, THBD

Column: BCP-92-3246-s001.pdf-0-Region
Genes (7): F5, HRG, KLKB1, KNG1, PROC, PROS1, SERPINC1

Column: BCP-92-3246-s001.pdf-1-Region
Genes (7): ADAMTS13, F2, KLKB1, PIGA, PLG, SERPIND1, THBD

Column: BCP-92-3246-s001.pdf-2-Gene
Genes (7): ADAMTS13, CACFD1, F5, PLG, PROS1, REXO4, SSTR4

Column: BCP-92-3246-s001.pdf-3-Gene
Genes (8): ADAMTS13, CACFD1, CKAP5, F2, F5, PLG, SELP, SERPINC1

Column: BCP-92-3246-s001.pdf-5-Gene
Genes (7): ADAMTS2, ATP2B2, GSTA4, KIAA0825, PTPRT, TRPC7, VNN1

Column: BCP-92-3246-s001.pdf-10-Gene
Genes (7): ATP2B2, CALN1, DENND2B, KAZN, SPIDR, TYW1B, VNN1

Column: BCP-92-3246-s001.pdf-12-Gene
Genes (5): ADAMTS2, CILK1, GSTA4, LAMA4, LDLRAD4
